Source: Rummagene, which extracts columns of genes from supplementary tables. Genes are given as human symbols even where the study used another organism, and not in the table's order.

Genes (73): AR, ATF3, BATF, BCL11A, BCL3, BDP1, BHLHE40, BRF1, BRF2, CDX2, CEBPA, CEBPB, CTCF, E2F1, E2F4, E2F6, EBF1, ELF1, EP300, ERG, ETS1, FLI1, FOSL2, FOXA2, FOXH1, FOXP2, GATA1, GATA2, GATA6, GTF2B, HEY1, HNF4A, HSF1, IRF4, JUN, MED12, MYC, NANOG, NFE2, NFYA, NFYB, NR2C2, POLR3A, POU2F2, PPARGC1A, RARA, REST, RXRA, SETDB1, SIRT6, SIX5, SMAD3, SMAD4, SMARCC1, SMARCC2, SP1, SPDEF, SPI1, SREBF1, SREBF2, SRF, STAT1, STAT2, SUZ12, TAF1, TCF12, TCF7L2, TFAP2A, YY1, ZBTB33, ZNF263, ZNF711, ZZZ3
Column: 13073_2014_94_MOESM3_ESM.xlsx-TF_miRNA-114_unique_TF

Genes (66): AR, BATF, BCL11A, BCL3, BDP1, BHLHE40, BRF1, BRF2, CDX2, CEBPA, CEBPB, CTCF, E2F1, E2F4, E2F6, EBF1, ELF1, EP300, ERG, ETS1, FOSL2, FOXH1, GATA1, GATA2, GATA6, GTF2B, HEY1, HNF4A, HSF1, IRF4, JUN, MED12, MYC, NANOG, NFE2, NFYA, NFYB, NR2C2, POLR3A, POU2F2, PPARGC1A, REST, RXRA, SETDB1, SIRT6, SIX5, SMAD3, SMAD4, SMARCC1, SMARCC2, SP1, SPI1, SREBF1, SREBF2, SRF, STAT1, STAT2, SUZ12, TAF1, TCF12, TCF7L2, TFAP2A, YY1, ZBTB33, ZNF263, ZZZ3
Column: 13073_2014_94_MOESM3_ESM.xlsx-TF_mRNA-105_unique_TFs

Genes (378): A2M, ACD, ADCY8, ADORA2A, ADRB2, AHSA1, AIFM1, AKAP6, AMFR, ANO1, AP1B1, APC, APOA2, AQP1, ARF4, ARHGAP33, ARIH1, ARSB, ATAD3A, ATP2A1, ATP2A2, ATP2A3, ATP6V1A, ATXN2L, B3GNT9, BAG1, BAG2, BAG3, BCR, BEST1, BIRC6, BPI, CALU, CAMP, CANX, CAPNS1, CAPRIN1, CBL, CCL17, CCL18, CCL3, CCT3, CCT4, CCT5, CD36, CD46, CD59, CDC37, CDH1, CDK5R1, CEP170, CFL1, CFTR, CHERP, CLCA1, CLCA4, CLINT1, CLTA, CLTCL1, COPB1, COPB2, CSE1L, CSK, CSRP3, CSTB, CUL7, CUL9, CXCL8, CYB5B, CYFIP1, DAB2, DCLK1, DCTN4, DDI2, DDIT3, DERL1, DNAJA1, DNAJA2, DNAJA3, DNAJB1, DNAJB12, DNAJB2, DNAJB4, DNAJB5, DNAJC27, DNAJC3, DNAJC5, DNAJC7, DPYSL2, DTL, DYNC1H1, ELOB, ELOC, EMD, ENTHD1, EPCAM, EPS8, ERBB2, EXO1, FAM120A, FARSA, FARSB, FAT1, FAT2, FBLIM1, FCGR2A, FKBP8, FLOT2, FN1, FURIN, FZR1, GATD1, GC, GCLC, GNA11, GNAI2, GOPC, GRIP1, GRN, GSTM3, GSTP1, GUCY2D, HACE1, HAX1, HCLS1, HOPX, HSD3B1, HSP90AA1, HSP90AB1, HSP90B1, HSPA14, HSPA1A, HSPA1B, HSPA1L, HSPA2, HSPA4, HSPA5, HSPA8, HSPA9, HSPB1, HSPB2, HSPB8, HSPBP1, HSPD1, HSPH1, ICAM1, IFI44, IL10, IL17A, IL18, IL1A, IL1B, IL1RAPL1, IL1RN, IPO11, IPO7, IPO9, ITCH, KIF2A, KIF3A, KIF5B, KIF5C, KLC1, KLC3, KLF2, KPNB1, LGALS12, LGALS3, LGALS4, LIMA1, LIN7C, LMNA, LMO7, LPAR2, LRRFIP2, MARCKSL1, MASP2, MBL2, MDM2, MICU2, MMP9, MMS19, MS4A5, MTCH1, MUC1, MUC13, MUC2, NANOS1, NCOA2, NEDD4, NEDD4L, NHERF1, NHERF2, NKX2-1, NOS1, NPEPPS, NRIP3, NUAK1, P2RY2, P4HA1, PACRG, PARK7, PCDH15, PCDHB8, PCMT1, PDCD6, PDE8A, PDZK1, PHLDB3, PKD1, PLA2G2A, PLAU, PLD2, PLEKHA6, PLPPR2, PPIB, PPID, PPIL2, PPP2CA, PPP2CB, PPP2R1A, PPP2R1B, PPP2R2A, PPP2R2B, PRG4, PRKAA1, PRKAA2, PRKAB1, PRKAB2, PRKAG1, PRKAG2, PRKAG3, PRKAR2A, PRKDC, PRKN, PROC, PRPF19, PSAP, PSENEN, PSMA1, PSMA2, PSMB1, PSMB3, PSMB4, PSMC3IP, PSMC4, PSMD11, PSMD2, PSME2, PTGES3, PTPRC, RACK1, RAN, RANBP1, RCAN1, RCAN2, RCN1, RCN2, REPS1, RHOJ, RHOQ, RHOT1, RNF128, RNF5, RPS27A, RRAS, RS1, RTL1, RTL4, RTL5, RUVBL1, RUVBL2, RYK, RYR2, RYR3, S100A6, S100A9, SACK1A, SAFB, SAR1B, SCAF1, SCNN1B, SCNN1G, SEC14L2, SEC14L3, SEC31A, SEC61A1, SEC61A2, SERP1, SERPINA1, SERPINH1, SFTPA1, SFTPA2, SFTPB, SFTPD, SFXN3, SH3BGRL2, SHROOM3, SIAH1, SIGMAR1, SIN3A, SLC15A2, SLC9A2, SLPI, SMURF1, SNCA, SNX4, SNX9, SOD2, SORL1, SOX9, SP1, SPTLC1, SQOR, SRA1, ST13, STAM2, STIP1, STUB1, STX1A, SVIL, SYVN1, TAF4, TAP1, TAP2, TCP1, TFG, TGFB1, THEM6, TIAM1, TJP1, TJP3, TLR2, TLR4, TLR5, TMEM43, TMOD3, TNFRSF1A, TNFSF13B, TNPO3, TPBG, TPM3, TPP1, TPT1, TRIM2, TRIP12, TRO, TROAP, TRPV4, TSG101, TTLL10, TTLL5, TXN, UBB, UBC, UBE2D1, UBE2D2, UBE2D3, UBE2E1, UBE2J1, UBE2J2, UBE2L3, UBE2N, UBE2V1, UBE3A, UBE4A, UBE4B, USP9X, VAMP3, VCP, VPS4A, VPS4B, VPS72, WFS1, WSB1, XPNPEP3, XPO1, ZMYM2
Column: 13073_2014_94_MOESM3_ESM.xlsx-TF_mRNA-387_unique_mRNAs

Genes (389): A2M, ACD, ADCY8, ADORA2A, ADRB2, AHSA1, AIFM1, AKAP6, AMFR, ANO1, AP1B1, APC, APOA2, AQP1, ARF4, ARHGAP33, ARIH1, ARSB, ATAD3A, ATP2A1, ATP2A2, ATP2A3, ATP6V1A, ATXN2L, B3GNT9, BAG1, BAG2, BAG3, BCR, BEST1, BIRC6, BPI, CALU, CAMP, CANX, CAPNS1, CAPRIN1, CBL, CCL17, CCL18, CCL3, CCT3, CCT4, CCT5, CD36, CD46, CD59, CDC37, CDH1, CDK5R1, CEP170, CFL1, CFTR, CHERP, CLCA1, CLCA4, CLINT1, CLTA, CLTCL1, COPB1, COPB2, CSE1L, CSK, CSRP3, CSTB, CUL7, CUL9, CXCL8, CYB5B, CYFIP1, DAB2, DCLK1, DCTN4, DDI2, DDIT3, DERL1, DNAJA1, DNAJA2, DNAJA3, DNAJB1, DNAJB12, DNAJB2, DNAJB4, DNAJB5, DNAJC27, DNAJC3, DNAJC5, DNAJC7, DPYSL2, DTL, DYNC1H1, ELOB, ELOC, EMD, ENTHD1, EPCAM, EPS8, ERBB2, EXO1, FAM120A, FARSA, FARSB, FAT1, FAT2, FBLIM1, FCGR2A, FKBP8, FLOT2, FN1, FURIN, FZR1, GATD1, GC, GCLC, GNA11, GNAI2, GOPC, GPLD1, GRIP1, GRN, GSTM3, GSTP1, GUCY2D, HACE1, HAX1, HCLS1, HOPX, HSD3B1, HSP90AA1, HSP90AB1, HSP90B1, HSPA14, HSPA1A, HSPA1B, HSPA1L, HSPA2, HSPA4, HSPA5, HSPA8, HSPA9, HSPB1, HSPB2, HSPB8, HSPBP1, HSPD1, HSPH1, ICAM1, IFI44, IL10, IL17A, IL18, IL1A, IL1B, IL1RAPL1, IL1RN, IPO11, IPO7, IPO9, ITCH, KIF2A, KIF3A, KIF5B, KIF5C, KLC1, KLC3, KLF2, KPNB1, LGALS12, LGALS3, LGALS4, LIMA1, LIN7C, LMNA, LMO7, LPAR2, LRRFIP2, MARCHF2, MARCHF3, MARCHF5, MARCKSL1, MASP2, MBL2, MDM2, MICU2, MMP9, MMS19, MS4A5, MT-ND4, MTCH1, MUC1, MUC13, MUC2, NANOS1, NCOA2, NEDD4, NEDD4L, NHERF1, NHERF2, NKX2-1, NOS1, NPEPPS, NRIP3, NUAK1, P2RY2, P4HA1, PACRG, PARK7, PCDH15, PCDHB8, PCMT1, PDCD6, PDE8A, PDZK1, PHLDB3, PKD1, PLA2G2A, PLAU, PLD2, PLEKHA6, PLPPR2, PPIB, PPID, PPIL2, PPP2CA, PPP2CB, PPP2R1A, PPP2R1B, PPP2R2A, PPP2R2B, PRG4, PRKAA1, PRKAA2, PRKAB1, PRKAB2, PRKAG1, PRKAG2, PRKAG3, PRKAR2A, PRKDC, PRKN, PROC, PRPF19, PRRT2, PSAP, PSENEN, PSMA1, PSMA2, PSMB1, PSMB3, PSMB4, PSMC3IP, PSMC4, PSMD11, PSMD2, PSME2, PTGES3, PTPRC, RACK1, RAN, RANBP1, RCAN1, RCAN2, RCN1, RCN2, REPS1, RHOJ, RHOQ, RHOT1, RNF128, RNF5, RPS27A, RRAS, RS1, RTL1, RTL4, RTL5, RUVBL1, RUVBL2, RYK, RYR2, RYR3, S100A6, S100A7, S100A9, SACK1A, SAFB, SAR1B, SCAF1, SCNN1B, SCNN1G, SEC14L2, SEC14L3, SEC31A, SEC61A1, SEC61A2, SEPTIN1, SEPTIN3, SEPTIN6, SERP1, SERPINA1, SERPINH1, SFTPA1, SFTPA2, SFTPB, SFTPD, SFXN3, SH3BGRL2, SHROOM3, SIAH1, SIGMAR1, SIN3A, SLC15A2, SLC9A2, SLPI, SMURF1, SNCA, SNX4, SNX9, SOD2, SORL1, SOX9, SP1, SPTLC1, SQOR, SRA1, ST13, STAM2, STIP1, STUB1, STX1A, SVIL, SYVN1, TAF4, TAP1, TAP2, TCP1, TFG, TGFB1, THEM6, TIAM1, TJP1, TJP3, TLR2, TLR4, TLR5, TMEM43, TMOD3, TNFRSF1A, TNFSF13B, TNPO3, TPBG, TPM3, TPP1, TPT1, TRB, TRIM2, TRIP12, TRO, TROAP, TRPV4, TSG101, TTLL10, TTLL5, TXN, UBB, UBC, UBE2D1, UBE2D2, UBE2D3, UBE2E1, UBE2J1, UBE2J2, UBE2L3, UBE2N, UBE2V1, UBE3A, UBE4A, UBE4B, USP9X, VAMP3, VCP, VPS4A, VPS4B, VPS72, WFS1, WSB1, XPNPEP3, XPO1, ZMYM2
Column: 13073_2014_94_MOESM1_ESM.xlsx-419_unique_list-GENE_NAME

Genes (19): CFTR, GCLC, GSTM3, GSTP1, MBL2, NANOS1, NOS1, P2RY2, SCNN1B, SEC14L2, SEC14L3, SERPINA1, SFTPA1, SFTPA2, TAP1, TAP2, TGFB1, TNFRSF1A, TRB
Column: 13073_2014_94_MOESM1_ESM.xlsx-GAD-GENENAME

Genes (332): A2M, ACD, ADCY8, AHSA1, AIFM1, AKAP6, AMFR, ANO1, AP1B1, APC, APOA2, AQP1, ARF4, ARHGAP33, ARIH1, ATAD3A, ATP2A1, ATP2A2, ATP2A3, ATP6V1A, ATXN2L, B3GNT9, BAG1, BAG2, BAG3, BCR, BIRC6, CALU, CANX, CAPNS1, CAPRIN1, CBL, CCL18, CCT3, CCT4, CCT5, CD36, CD46, CD59, CDC37, CDH1, CDK5R1, CEP170, CFL1, CFTR, CHERP, CLCA1, CLINT1, CLTA, CLTCL1, COPB1, COPB2, CSE1L, CSRP3, CSTB, CUL7, CUL9, CXCL8, CYB5B, CYFIP1, DAB2, DCLK1, DDI2, DERL1, DNAJA1, DNAJA2, DNAJA3, DNAJB1, DNAJB12, DNAJB2, DNAJB4, DNAJB5, DNAJC27, DNAJC3, DNAJC5, DNAJC7, DPYSL2, DTL, DYNC1H1, ELOB, ELOC, EMD, ENTHD1, EPCAM, EPS8, ERBB2, EXO1, FAM120A, FARSA, FARSB, FAT1, FAT2, FBLIM1, FKBP8, FLOT2, FN1, FZR1, GATD1, GNA11, GNAI2, GOPC, GPLD1, GRIP1, GRN, GUCY2D, HACE1, HAX1, HCLS1, HOPX, HSD3B1, HSP90AA1, HSP90AB1, HSP90B1, HSPA14, HSPA1A, HSPA1B, HSPA1L, HSPA2, HSPA4, HSPA5, HSPA8, HSPA9, HSPB1, HSPB2, HSPB8, HSPBP1, HSPD1, HSPH1, IFI44, IL1RAPL1, IPO11, IPO7, IPO9, ITCH, KIF2A, KIF3A, KIF5B, KIF5C, KLC1, KLC3, KPNB1, LGALS12, LGALS3, LGALS4, LIMA1, LIN7C, LMNA, LMO7, LPAR2, LRRFIP2, MARCHF2, MARCHF3, MARCHF5, MARCKSL1, MDM2, MICU2, MMS19, MS4A5, MTCH1, MUC13, MUC2, NCOA2, NEDD4, NEDD4L, NHERF1, NHERF2, NKX2-1, NPEPPS, NRIP3, NUAK1, P4HA1, PACRG, PARK7, PCDH15, PCDHB8, PCMT1, PDCD6, PDE8A, PDZK1, PHLDB3, PKD1, PLD2, PLEKHA6, PLPPR2, PPIB, PPID, PPIL2, PPP2CA, PPP2CB, PPP2R1A, PPP2R1B, PPP2R2A, PPP2R2B, PRG4, PRKAA1, PRKAA2, PRKAB1, PRKAB2, PRKAG1, PRKAG2, PRKAG3, PRKAR2A, PRKDC, PRKN, PROC, PRPF19, PRRT2, PSAP, PSENEN, PSMA1, PSMA2, PSMB1, PSMB3, PSMB4, PSMC3IP, PSMC4, PSMD11, PSMD2, PSME2, PTGES3, PTPRC, RACK1, RAN, RANBP1, RCAN1, RCAN2, RCN1, RCN2, REPS1, RHOJ, RHOQ, RHOT1, RNF128, RNF5, RPS27A, RRAS, RS1, RTL1, RTL4, RTL5, RUVBL1, RUVBL2, RYK, RYR2, RYR3, S100A6, S100A7, S100A9, SACK1A, SAFB, SAR1B, SCAF1, SEC31A, SEC61A1, SEC61A2, SEPTIN1, SEPTIN3, SEPTIN6, SERP1, SERPINH1, SFTPA1, SFTPA2, SFXN3, SH3BGRL2, SHROOM3, SIAH1, SIGMAR1, SIN3A, SLC9A2, SMURF1, SNCA, SNX4, SNX9, SOD2, SORL1, SOX9, SPTLC1, SQOR, SRA1, ST13, STAM2, STIP1, STUB1, STX1A, SVIL, SYVN1, TAF4, TCP1, TFG, THEM6, TIAM1, TJP1, TJP3, TMEM43, TMOD3, TNFSF13B, TNPO3, TPBG, TPM3, TPP1, TPT1, TRIM2, TRIP12, TRO, TROAP, TSG101, TTLL10, TTLL5, UBB, UBC, UBE2D1, UBE2D2, UBE2D3, UBE2E1, UBE2J1, UBE2J2, UBE2L3, UBE2N, UBE2V1, UBE3A, UBE4A, UBE4B, USP9X, VCP, VPS4A, VPS4B, VPS72, WFS1, WSB1, XPNPEP3, XPO1, ZMYM2
Column: 13073_2014_94_MOESM1_ESM.xlsx-Ramachandran_et_al-GENENAME

Genes (49): ADORA2A, ADRB2, ARSB, BEST1, BPI, CAMP, CCL17, CCL3, CFTR, CLCA1, CLCA4, CSK, CXCL8, DDIT3, FCGR2A, FURIN, GC, GOPC, GSTP1, ICAM1, IL10, IL17A, IL18, IL1A, IL1B, IL1RN, KLF2, MASP2, MMP9, MT-ND4, MUC1, NHERF1, PLA2G2A, PLAU, RACK1, SCNN1B, SCNN1G, SFTPA1, SFTPB, SFTPD, SLC15A2, SLPI, SP1, TLR2, TLR4, TLR5, TRPV4, TXN, VAMP3
Column: 13073_2014_94_MOESM1_ESM.xlsx-Disease_ontology-Gene_symbols

Genes (463): AASDHPPT, ABHD6, ACADM, ACAT1, ACAT2, ACOT13, ACSL3, ACTL6A, ACTN1, ACTR3, ACTR6, ACVR1, ACYP2, ADH5, ADH7, ADI1, ADK, AK1, ALDH1L1, ALDH3B1, ALDH7A1, ANKMY2, ANKRA2, ANP32E, ANXA4, ANXA7, ARF4, ARID4B, ARL1, ARL6, ARL6IP1, ARMCX3, ARMCX5, ATF1, ATP5MJ, ATRAID, ATXN1, AUH, BAG6, BAZ2B, BBOF1, BCAS2, BECN1, BET1, BIRC2, BMI1, BNIP3, BRD8, BTBD1, BTBD3, BTG3, C1D, C1GALT1C1, C2CD5, CAAP1, CAMSAP1, CAPZA2, CARS1, CAT, CBX3, CCDC28A, CCND1, CCNH, CCT6A, CD24, CD80, CDC5L, CEP350, CFAP20, CFLAR, CHMP5, CHORDC1, CHST5, CKB, CLINT1, CLIP1, CLN5, CMC2, CMPK1, CNIH1, CNPY2, COA3, COG5, COPB1, COPS8, COQ4, COX5B, CPSF6, CREBL2, CREG1, CRIP1, CROT, CSNK2A1, CSTF2T, CTBP2, CUL4A, CXCL6, CXCL8, CYB561, CYB5A, DAD1, DARS1, DCPH1, DEGS1, DIAPH2, DIMT1, DLG5, DNAAF11, DNAI7, DNM1L, DPYD, DUSP14, DYNC2LI1, DYNLT3, DYRK1A, DZANK1, EBAG9, EEF1E1, EFCAB11, EFHC1, EFHC2, EIF2S2, EIF4E, EIF4EBP2, ELL3, ELOC, ENAH, ENPP4, ENTPD4, EPCAM, EPPIN, ERGIC3, ETF1, FAM13A, FANCL, FBXO15, FBXW2, FDFT1, FDXR, FKBP3, FNBP1L, G3BP1, GABARAPL2, GALC, GALNT1, GALNT3, GCLC, GCLM, GGNBP2, GGPS1, GLA, GLT8D1, GNG5, GPX4, GTF2H2, GTF2I, GTPBP4, GUK1, H1-0, H1-2, H2AC6, HARS1, HDAC1, HIPK1, HMGCR, HMGCS1, HMGN3, HNRNPC, HSD17B12, HSPA9, HSPH1, IARS1, IDH3A, IDS, IFT27, IFT52, IFT57, IFT81, IL13RA1, IP6K2, IPO5, IRAK1BP1, IRX3, IVNS1ABP, JTB, KDM3A, KIF3A, KLC1, KLHL2, KPNA3, LIN7C, LRP8, LRRC1, LRRC8B, LSM14A, LXN, LYPLA1, MAP7, MAPK1IP1L, MAPK6, MARCHF6, MARCKS, MAT2B, MAX, MBNL2, MCUR1, MED21, MEF2A, MGAT1, MICU2, MID1, MINPP1, MLF1, MMUT, MRPL33, MRPL40, MRPS17, MRPS31, MRPS35, MSMO1, MTCH2, MTIF2, MTMR2, MUC13, MYB, MYCBP, MZF1, NAP1L1, NARS1, NAT1, NBEA, NBR1, NDUFA3, NDUFAB1, NDUFB11, NDUFB3, NDUFB5, NDUFS1, NDUFS7, NEDD4L, NEDD8, NEK1, NEK4, NEK7, NEMF, NIPSNAP2, NME5, NOLC1, NQO1, NQO2, NR4A2, NUCB2, NUDT4, NUP153, NUP54, OMG, ORC4, P4HTM, PACRG, PAICS, PAIP1, PANK2, PBLD, PCM1, PCMT1, PCNP, PDCD4, PDXK, PEX11B, PEX2, PHF20, PHF3, PHTF2, PIGB, PIGF, PIGK, PIK3C3, PIR, PITPNB, PKIG, PLAC8, PLEKHF2, PLEKHG3, PLK2, PLOD2, PLPP1, POLR1D, POLR2C, POLR2I, POP4, PPID, PPOX, PPP1R2, PPP2CB, PPP4R1, PRDX3, PRORP, PRSS12, PSMC5, PSMD10, PSMD12, PSMD14, PSMD4, PSME4, PSMG2, PTBP1, PTCH1, PTPRZ1, PTS, PUM2, PYGL, QKI, RAB27A, RAB4A, RAB9A, RABGGTB, RAD17, RANBP2, RANBP9, RARRES1, RASEF, RASGEF1B, RB1CC1, RBKS, RBM24, RBM39, RCHY1, RDH14, REEP1, RER1, RFK, RIPOR2, RIT1, RLF, RMDN1, RNF103, RNF6, RO60, RPL34, RRAD, RRAGD, RRAS2, RTCA, RYBP, SANBR, SCAND1, SCPEP1, SEC23A, SERBP1, SERINC3, SERP1, SERTAD2, SF3B5, SFXN3, SH3BGRL, SH3YL1, SLC22A4, SLC25A12, SLC25A17, SLC27A2, SLC30A9, SLC33A1, SLC35E3, SMAD2, SMARCA4, SMYD2, SNAPC5, SNX2, SNX4, SP3, SPA17, SPAG1, SPAG16, SPAG6, SPART, SPG21, SRI, SRPK2, SRSF3, SS18, SSBP2, ST13, STAM, STK39, STOM, STX7, STYK1, SWAP70, SYNCRIP, TACC2, TAF7, TAF9, TANK, TASP1, TAX1BP1, TBL2, TBPL1, TCP1, TGFA, THOC2, TIA1, TJP1, TLE4, TMBIM6, TMED10, TMEM14A, TNFAIP8, TNFSF10, TNNI3, TOX3, TRIB1, TRIM16, TRIM24, TRIM37, TRMT112, TSNAX, TSNAXIP1, TTC12, TTC3, TTLL5, TUBA4B, TUBE1, TXNDC15, TXNDC9, TXNL1, TXNRD1, UBA2, UBA3, UBE2A, UBE2B, UBE2E1, UBE2E3, UBE2K, UBR5, UFL1, UFM1, UGCG, UGDH, UPF3A, USP4, VAMP7, VDAC3, VTI1B, WWP1, XPO1, YES1, YME1L1, YWHAB, YY1, ZC2HC1C, ZCCHC10, ZCCHC8, ZFAND5, ZFAND6, ZFP64, ZFP90, ZFR, ZFYVE16, ZMYND12, ZNF112, ZNF232, ZNF440, ZNF83
Column: 13073_2014_94_MOESM1_ESM.xlsx-GEO_1024_combined_DEGs-GSE2395

Genes (388): ABCC4, ABHD2, ACP2, ACP7, ACTL10, ADAM9, ADAMTS14, ADAMTS17, ADCK2, ADIPOR2, AFF4, AGAP1, AGPAT2, ALG10B, ALKBH3, AMPD1, ANK2, AP2S1, APH1B, ARL2, ARL5B, ARMC7, ASAH1, ASB14, ASB9, ASL, ATF7IP, ATP1B4, BAX, BCCIP, BCL7C, BDH2, C2CD3, C2CD4A, CAMLG, CASP1, CCDC138, CCDC39, CCDC80, CCL21, CCM2L, CCND3, CD244, CD300LB, CD44, CD46, CDH3, CEACAM21, CES3, CFAP47, CHCHD5, CHST15, CIMIP4, CLDN1, CLDN18, CLIC4, CLN8, CNBP, CNKSR2, CNOT11, CNOT6L, COMMD7, COMT, CPSF7, CREB3L4, CRISP1, CSNK1A1, CSTF1, CTBP2, CTNND1, CTU2, CXCR4, CYC1, CYP1A2, DAZAP1, DAZAP2, DCSTAMP, DDX24, DGCR8, DIPK1A, DIXDC1, DNAAF4, DNAJC1, DNAJC12, DNAJC3, DNASE1L1, DPM3, DSTYK, DTX2, DUSP16, DUSP28, EEIG1, EI24, EMID1, ENDOV, ENPP2, ENPP7, EPSTI1, EYA4, FAAH, FAM174C, FBXO21, FBXO38, FBXO8, FBXW8, FCAR, FGL2, FUNDC1, FXYD1, FZD2, GABRA6, GARIN3, GAST, GEMIN6, GFM1, GIGYF2, GLIS3, GLYATL1, GM2A, GNRH2, GNRHR, GOT1, GPAA1, GPR6, GPSM2, GPT, GSTT2B, GSTZ1, GTF3C5, HADHA, HMGN2, HPX, HSD11B1, HSD17B10, HSPD1, IAH1, IDH2, IFFO2, IFT122, IL12A, IL12RB2, IP6K2, JAGN1, KCNH2, KDM4A, KDM4C, KDSR, KIF19, KIF21A, KLF5, KLHDC7B, KLHL33, KLK12, KLK3, KLK9, KMT2E, KRTAP19-2, LBH, LCN15, LEPROT, LHCGR, LILRA5, LMX1B, LONP2, LRGUK, LRRC24, LST1, LY75, MAN2A2, MAST2, MATN2, MCOLN1, MED28, MEIS2, METTL2B, MFSD1, MIER1, MINDY4, MMP16, MOCOS, MPHOSPH8, MR1, MS4A6A, MST1, MTRR, MUC1, MYD88, MYOZ3, NAPSA, NASP, NCAN, NCSTN, NETO1, NICN1, NLRP8, NMRAL1, NOL6, NOXA1, NRG3, NTS, NUDCD1, NUP107, NUTM2D, OR1D2, OR2T33, OR2T8, OR51B5, OR52L1, OR8A1, P2RX2, PARD6G, PCBP3, PCDH15, PDCD4, PDE4A, PEAK3, PECR, PEX5, PHACTR3, PIGF, PLA2G1B, PLCG2, PLCXD2, PLCXD3, PLEKHA3, PLTP, POLL, POP4, POU1F1, PPIP5K1, PPP2R5E, PRELID3B, PRSS2, PRSS48, PTBP3, PTCH1, PTGER4, PTPRN, PWWP2B, PXYLP1, QTRT1, RAPGEF6, RASGRF1, RBM24, RBMS3, RBMX2, RDM1, RIPPLY1, RNF13, RNF41, RNF8, RPL12, SCARB2, SDHC, SEC22C, SEC31B, SEC61A1, SEC61A2, SENP2, SERPINA10, SERPINB7, SETD3, SFT2D1, SGK1, SGSM1, SH3BP2, SIAH3, SIRPG, SIVA1, SLC18A1, SLC22A14, SLC25A15, SLC25A26, SLC27A2, SLC2A8, SLC31A2, SLC33A2, SLC34A2, SLC39A14, SLC50A1, SLC5A1, SLC5A11, SLC9A1, SLCO2B1, SLFN14, SMAD2, SMAD5, SMG8, SMIM1, SNUPN, SNX21, SPAG17, SPATS1, SSTR4, ST8SIA6, STEAP1, STK16, SUGCT, SULT1A3, SVIP, SWSAP1, SYS1, SYTL2, TAB2, TAGAP, TAP1, TBP, TBX4, TCL1A, TCTN2, TCTN3, TES, TEX38, TGIF1, THEMIS2, TICAM1, TIMELESS, TM4SF1, TMEM101, TMEM109, TMEM134, TMEM186, TMEM259, TMEM60, TMEM8B, TMPRSS3, TMUB2, TNFRSF21, TNFSF9, TNN, TPCN2, TPD52L2, TPRG1L, TRAPPC3, TRIM31, TRPM4, TSEN2, TSLIG3A, TSPAN31, TTC21B, UBA7, UBAP2L, UBR3, UBR7, UBXN7, UGT1A3, UGT1A8, UNC93B1, UPP1, USP12, UTP6, VHL, VKORC1L1, VN1R4, VPS13B, VRK3, VSIG4, WDCP, WDR33, WDR45, WLS, WNK1, WSB1, XKR5, XPR1, YAP1, YIF1B, YIPF6, ZC3HAV1, ZC4H2, ZDHHC16, ZFAND2A, ZFP2, ZMAT5, ZNF195, ZNF20, ZNF211, ZNF419, ZNF420, ZNF433, ZNF506, ZNF626, ZNF669, ZNF682, ZNF764, ZNF784, ZNF92, ZYG11A
Column: 13073_2014_94_MOESM1_ESM.xlsx-GEO_1024_combined_DEGs-GSE55146

Paper: PMC4256829
